Paper: PMC3946243
Source: Rummagene, which extracts columns of genes from supplementary tables. Genes are given as human symbols even where the study used another organism, and not in the table's order.

Column: v1.xml-Table_3-Unnamed_0
Genes (12): BMPR2 TGFBR2 BMP4 TGFB1 GDF10 RUNX1 SMAD1 BMP1 BMPR1B BMP6 SMAD3 TGFBR3
